Paper: PMC12577409
Gene lists read by software from the paper's tables and supplementary files (Rummagene). Names were converted to human gene symbols, whatever the organism studied; row order is not kept.

Column: 12014_2025_Article_9565.nxml-Table_1-Gene
Genes (12): CYP1B1, CYP20A1, CYP24A1, CYP27A1, CYP2J2, CYP2S1, CYP2U1, CYP2W1, CYP3A5, CYP4F12, CYP4F2, CYP51A1

Column: 12014_2025_Article_9565.nxml-Table_2-Gene
Genes (13): CYP1B1, CYP20A1, CYP24A1, CYP26A1, CYP27A1, CYP2A6, CYP2S1, CYP2U1, CYP2W1, CYP4F11, CYP4F3, CYP51A1, CYP7B1

Column: 12014_2025_Article_9565.nxml-Table_3-Gene
Genes (14): CYP1A1, CYP1B1, CYP20A1, CYP24A1, CYP27A1, CYP2A13, CYP2A6, CYP2C9, CYP2J2, CYP2S1, CYP2W1, CYP4F11, CYP4F2, CYP51A1
